Gene lists read by software from the paper's tables and supplementary files (Rummagene). Names were converted to human gene symbols, whatever the organism studied; row order is not kept.

Genes (457): A2M, ABCD3, ABHD14B, ACAA1, ACAA2, ACADVL, ACBD3, ACLY, ACOT7, ACOX3, ACTN1, ACTN4, ADAM10, ADAR, ADD1, ADH5, AGR2, AGR3, AGRN, AGT, AHSG, AKR7A3, ALDH18A1, ALDH7A1, ALDOA, ALG1, AMBP, ANPEP, ANXA1, ANXA3, ANXA4, AP1M2, APCS, APOA1, APOA2, APOD, APOH, APOL2, APRT, AQP1, ARCN1, ARF4, ARFGAP2, ARFIP2, ARMCX3, ASPN, ATL3, ATP1B1, ATP2A3, ATP5F1C, ATP6V0D1, ATP6V1C1, BAG3, BASP1, BCAM, BDH2, BGN, BOLA2, BROX, BZW2, C3, CA12, CALD1, CALM1, CALU, CAND1, CAPRIN1, CAPZA1, CAV1, CAVIN1, CD59, CD81, CDH1, CDH13, CEACAM5, CERS2, CFH, CHMP3, CHMP4B, CLEC11A, CLIC1, CLU, CNN1, CNPY2, COG3, COG5, COL12A1, COL14A1, COL15A1, COL18A1, COL3A1, COL4A1, COL4A2, COL5A1, COL6A1, COL6A2, COL6A3, COL6A6, COL7A1, COPA, COPB1, COPB2, COPE, COPG1, COPZ1, CORO1A, CPT2, CRABP2, CRAT, CRYAB, CS, CSRP1, CSTB, CTNNA1, CTNNB1, CTSB, CYB5A, CYB5R1, CYB5R3, CYBRD1, DARS2, DBN1, DCN, DDX5, DERL1, DHRS2, DHRS4, DHX30, DLD, DNAJA1, DNAJA3, DPT, DPYSL2, DPYSL3, DSC1, DSC2, DSG2, EEF1A2, EHD2, EIF2AK2, EIF4A1, ELOC, ELOVL5, EMILIN1, ENAH, EPB41L2, EPHX1, EPRS1, EPS15L1, ERBB2, ERGIC1, ERMP1, ETF1, EVL, FABP4, FAM162A, FAM3C, FBN1, FDPS, FEN1, FERMT2, FGB, FKBP4, FLAD1, FLNA, FN1, FSCN1, FTH1, FTL, G3BP2, G6PD, GALNT2, GALNT6, GALNT7, GC, GFPT1, GGT5, GLOD4, GLUD1, GOLGA2, GOLGB1, GOLM1, GORASP2, GOSR1, GPI, GPNMB, GPX3, GRHPR, GSTP1, H1-0, H1-10, H1-3, HDLBP, HEBP1, HIBADH, HIGD1A, HLA-DQB1, HM13, HMGB1, HMOX2, HNRNPU, HP1BP3, HPX, HRG, HSD17B4, HSP90AB1, HSPA8, HSPA9, HSPB1, HSPG2, HSPH1, IARS2, IER3IP1, IFI16, INF2, IPO9, IQGAP1, IQGAP2, ISG15, ISYNA1, ITGA6, ITGB1, ITGB4, ITIH1, JCHAIN, KCTD12, KIAA1217, KNG1, KPRP, KRT15, KRT17, KRT5, LAD1, LAMA3, LAMA5, LAMB1, LAMB2, LAMB3, LAMC1, LAMC2, LCP1, LDHB, LEMD2, LETM1, LGALS1, LGALS3, LGALS3BP, LGMN, LLGL2, LMNA, LMNB2, LONP1, LRBA, LRPPRC, LRRC59, LTF, LUM, MAGED2, MAOB, MAP1B, MATN2, MAVS, MBOAT7, MCM3, MDH2, MECP2, MFAP5, MLPH, MRC2, MRPL12, MSI2, MSN, MTCH2, MUC1, MVP, MX1, MYEF2, MYH10, MYH11, MYH14, MYH9, MYL6, MYL9, MYLK, MYO6, NANS, NAPA, NAT1, NCSTN, NDRG2, NES, NID1, NID2, NME3, NQO1, NSF, NUCB2, NUP210, OAS3, OCIAD2, OGN, P4HA1, P4HB, PABPC1, PADI2, PAFAH1B3, PAK2, PALLD, PARP1, PARP9, PAWR, PCBP1, PCK2, PCNA, PDLIM1, PDLIM3, PDLIM7, PDXDC1, PES1, PEX11B, PGAM5, PGM1, PHGDH, PIGR, PIP, PKP2, PKP3, PLS3, PNP, POR, PPIA, PPL, PPOX, PPP1R12A, PRELP, PREX1, PRXL2A, PSAP, PTGR1, PTK7, PURA, PYCARD, PYCR1, PYGB, RAB13, RAB14, RAB18, RAB2A, RAB3D, RAP1GDS1, RBM3, RBM47, RCN2, RER1, RHBDD2, RHOT2, RMDN1, RNF213, RPL30, RPL9, RPLP1, RPN2, RPS7, RSU1, S100A10, S100A14, S100A4, S100A6, SCAMP3, SCCPDH, SCP2, SCPEP1, SEC16A, SEC23B, SEL1L, SELENOI, SERPINA1, SERPINA3, SERPINB5, SERPINC1, SERPIND1, SERPING1, SFXN1, SGPL1, SGTA, SLC25A5, SLC2A1, SLC35B2, SLC35E1, SLC35F6, SLC39A9, SLC3A2, SLC44A2, SMARCA5, SNTB2, SOD2, SORBS2, SPTAN1, SPTBN1, SQOR, SRM, SRP19, SRP68, SRP72, SRSF9, STAT1, STAU1, SUN2, SYAP1, SYNGR2, SYNM, TAGLN, TF, TGFBI, TGOLN2, THBS1, TINAGL1, TKT, TM4SF1, TM9SF2, TM9SF3, TM9SF4, TMCO1, TMED4, TMEM165, TMEM43, TMT1A, TNC, TOMM40, TOMM6, TPM1, TPM2, TPP1, TRA2A, TRAP1, TRIM23, TRIM3, TSPAN13, TTC39A, TTR, TUBA1C, TUFM, TYMP, UBE2L6, UBE2N, USO1, USP14, USP5, VAMP8, VCAN, VCL, VDAC3, VTN, VWA1, WFS1, YWHAB, ZMPSTE24
Column: PMIC-17-na-s005.xlsx-Blad1-Unnamed_2
Caption: Supplemental table 4. Differentially abundant proteins between benign and malignant epithelium and benign and malignant stroma  Click here for additional data file

Genes (461): A1BG, A2M, ABI3BP, ACADVL, ACLY, ACO1, ACTG1, ACTN1, ACTN4, AEBP1, AFM, AGR2, AGR3, AGT, AHNAK, AHSG, AK4, AKAP12, AKR1A1, ALDH18A1, ALDH1A1, ALDH9A1, ALDOA, ALG1, AMBP, ANXA1, ANXA4, ANXA5, ANXA6, APCS, APOA1, APOA2, APOA4, APOB, APOC3, APOD, APOE, APOH, APOL1, ARG1, ARHGEF1, ARL6IP5, ASPN, ATP2A2, ATP5F1A, ATP5F1B, AZGP1, B2M, BCAP31, BGN, BLMH, C1QA, C1QB, C1QC, C1R, C1S, C2, C3, C4A, C4BPA, C5, C6, C8B, C8G, C9, CALD1, CALM1, CALML5, CALR, CANX, CAP1, CAPZA1, CAPZA2, CAPZB, CASP14, CAT, CAV1, CAVIN1, CCT2, CD14, CD81, CDC5L, CDK5RAP2, CDK8, CDSN, CFB, CFD, CFH, CFI, CFL1, CHORDC1, CKAP4, CLINT1, CLTC, CLU, CMA1, CMBL, COL12A1, COL14A1, COL1A1, COL1A2, COL21A1, COL3A1, COL4A2, COL5A1, COL5A2, COL5A3, COL6A1, COL6A2, COL6A3, CORO1C, CP, CPA3, CPA4, CPT1A, CRAT, CROCC, CSTA, CTSD, CTSG, CYB5R3, DBT, DCD, DCN, DCTN1, DCTN2, DDAH2, DDOST, DDX39B, DHX9, DMD, DNAH7, DPT, DPYD, DPYSL2, DSC1, DSG1, DSP, DYNC1H1, EEF2, EFEMP1, EHD2, EIF2S2, EIF3H, EIF4A1, ELN, EMILIN1, ENO1, F12, F13A1, F2, FABP4, FABP5, FBLN1, FBLN2, FBLN5, FBN1, FGA, FGB, FGG, FLNA, FLNB, FLNC, FMOD, FN1, FTL, GANAB, GAPDH, GC, GDI2, GGCT, GGT5, GLRX3, GLUD1, GNAI2, GNB1, GNG12, GPD2, GPI, GPX3, GSDMA, GSTP1, H1-3, H3-3A, H4C1, HADHA, HAL, HBA1, HBB, HBD, HLA-A, HLA-DRA, HLA-DRB1, HNRNPA1, HNRNPA2B1, HNRNPA3, HNRNPC, HNRNPH1, HNRNPH3, HNRNPK, HNRNPM, HNRNPU, HPX, HRG, HSP90AA1, HSP90AB1, HSP90B1, HSPA1A, HSPA5, HSPA8, HSPB1, HSPG2, HSPH1, IARS1, IDH1, IDH2, IGF2R, IGFALS, IMMT, IPO4, IQGAP1, ITIH1, ITIH2, ITIH3, ITIH4, JCHAIN, JUP, KATNAL2, KCTD12, KNG1, KPLCE, KPRP, KRT17, KRT18, KRT19, KRT2, KRT5, KRT8, LAMC1, LBP, LCP1, LDHA, LDHB, LEMD2, LGALS1, LGALS3, LGALS3BP, LGALS7, LMNA, LMNB2, LRBA, LRP2, LTF, LUM, MACROH2A1, MACROH2A2, MARCKS, MAT2B, MDH1, MDH2, MEF2A, MIF, MRC2, MSH2, MSN, MVP, MXRA5, MYH11, MYH14, MYH9, MYL6, MYO1C, NANS, NDRG2, NEB, NECTIN2, NONO, NPEPPS, NPM1, NUCLEOLIN, NUMA1, OGN, OLFM3, OLFML1, OLFML3, ORM1, P4HB, PARK7, PC, PCBP1, PCYOX1, PDIA3, PDIA4, PDIA6, PES1, PFN1, PGAM1, PGK1, PGLS, PGM1, PHB1, PIP, PKM, PKP1, PLEC, PLG, PML, PNP, PON1, POP1, PPIA, PPIB, PPL, PPM1G, PPP1CB, PRDX1, PRDX2, PRDX3, PRDX4, PRDX5, PRDX6, PRELP, PREP, PRKCSH, PRKDC, PROSER2, PSMA2, PSMA4, PSMA6, PSMA7, PSMD11, PTBP1, PTPRCAP, PUF60, PYGB, RAB10, RAB14, RAB1A, RAB6A, RAB7A, RACK1, RIGI, RNPEP, RPL12, RPL13A, RPL14, RPL18, RPL18A, RPL23A, RPL30, RPL34, RPL35A, RPL4, RPL7, RPLP1, RPLP2, RPN1, RPS13, RPS16, RPS3, RPS7, RPSA, RRBP1, RRP1, RSL1D1, RTN4, S100A10, S100A4, S100A6, S100A7, S100A9, SAA4, SAMHD1, SDHA, SENP2, SERPINA1, SERPINA3, SERPINA4, SERPINA5, SERPINA6, SERPINB1, SERPINB12, SERPINB6, SERPINC1, SERPIND1, SERPINF1, SERPINF2, SERPING1, SET, SFN, SH3BGRL, SLC25A5, SMARCC1, SOD2, SORD, SPTAN1, SPTBN1, SRPX, SRPX2, SSB, SSR1, SSR4, STAM, STIP1, STOML2, STX18, SURF1, SYCP1, SYNM, TAGLN, TAGLN2, TALDO1, TF, TGFBI, TGM1, TGM2, TGM3, THBS1, TIMP3, TKT, TLN1, TMED10, TMEM165, TMPO, TNC, TNPO1, TNXB, TOR1AIP1, TPD52L2, TPI1, TPM1, TPM4, TPR, TRMT10C, TTN, TTR, TUBB, TUBB2B, TUBB4B, TWF2, TXN, TXNDC5, TYMP, UBA1, UBE2N, UGP2, VAC14, VARS1, VAT1, VCAN, VCL, VCP, VDAC2, VIM, VTN, WDFY4, WDR1, XRCC6, YWHAB, YWHAE, YWHAZ
Column: PMIC-17-na-s009.xlsx-Blad1-Unnamed_2
Caption: Supplemental table 8. Differentially abundant proteins between ‘stroma’ and ‘reactive stroma’  Click here for additional data file

Genes (648): A1BG, A2M, ABAT, ABCF3, ABI3BP, ACOT7, ACOX1, ACOX3, ACSF2, ACTN1, ADD1, ADIRF, AEBP1, AFM, AGFG1, AGPS, AGRN, AGT, AHSG, AKAP12, ALDH1A1, ALDH1L2, ALOX15B, ALOX5, AMBP, ANKRD44, ANPEP, ANXA1, ANXA3, ANXA5, AP1S2, APBB1IP, APCS, APOA1, APOA2, APOA4, APOB, APOE, APOH, APOL1, APOL2, APOO, AQP1, ARAP1, ARFGAP3, ARHGAP17, ARHGAP25, ARHGAP4, ARHGAP45, ARHGDIB, ARHGEF1, ARMCX3, ARPC5L, ASPN, ATAD3B, ATG4B, ATM, ATP2A3, ATP6V1B1, B4GALT1, BAG3, BANK1, BDH2, BGN, BIN1, BRI3BP, BST2, BTK, C1QA, C1QB, C1QC, C1QTNF3, C1R, C1S, C2, C3, C4A, C4BPA, C5, C6, C8B, C8G, C9, CALD1, CALML3, CAP2, CAPS, CASP1, CAV1, CAVIN1, CAVIN2, CAVIN3, CCDC80, CCL28, CCT6B, CD14, CD163, CD247, CD47, CD5, CD55, CD74, CD79B, CD81, CD99, CDH11, CDH13, CDH3, CDK5RAP2, CDK8, CEACAM6, CENPE, CENPV, CFB, CFD, CFH, CFI, CHID1, CHORDC1, CILP, CKB, CLEC11A, CLIC6, CLU, CMA1, CNN1, COL10A1, COL11A1, COL12A1, COL14A1, COL15A1, COL17A1, COL18A1, COL1A1, COL1A2, COL21A1, COL3A1, COL4A1, COL4A2, COL4A6, COL5A1, COL5A2, COL5A3, COL6A1, COL6A2, COL6A3, COL6A6, COL7A1, COL8A1, COMP, CORO1A, CORO1C, COXFA4L3, CP, CPA3, CPA4, CPVL, CPXM1, CR2, CRABP1, CRKL, CRLF3, CRYAB, CRYM, CSRP1, CTHRC1, CTSB, CTSG, CUL3, CXCL12, CYBA, CYBB, CYBRD1, CYP4X1, DBI, DCAKD, DCD, DCN, DEF6, DGKA, DHCR24, DHCR7, DHRS2, DNAJC1, DOCK10, DOCK2, DOCK8, DPT, DPYD, DPYSL2, DPYSL3, DSC2, ECHDC1, ECHDC3, ECI2, EFEMP1, EFHD1, EFHD2, EHD2, EIF1, ELMO1, ELN, ELOB, ELOVL5, EMILIN1, EMILIN2, EMILIN3, ENO1, ENOPH1, ENTPD5, EPB41L2, ERAP2, ERBB2, ERO1A, ESD, ESR1, ETHE1, F12, F13A1, F2, F9, FABP4, FAM91A1, FAP, FBLL1, FBLN1, FBLN2, FBLN5, FBLN7, FBN1, FBXO2, FDFT1, FERMT2, FERMT3, FGA, FGB, FGG, FHL3, FKBP8, FMNL1, FMOD, FN1, FNBP1, FSCN1, FTH1, FTL, FUCA1, FYB1, GALE, GALNT3, GALNT6, GALNT7, GATA3, GC, GDAP1, GFRA1, GGT5, GHITM, GIMAP1, GIMAP4, GIMAP7, GLA, GLIPR2, GLS, GLUL, GMIP, GNAI2, GNG2, GP2, GPNMB, GPX3, GRB14, GRB7, GRK3, GRPEL1, GSDMD, GSTM2, GSTP1, GTF3C3, H1-10, H1-2, H6PD, HCLS1, HDGFL3, HDHD3, HID1, HINT1, HK2, HLA-A, HLA-B, HLA-C, HLA-DMB, HLA-DOB, HLA-DPA1, HLA-DPB1, HLA-DQA2, HLA-DQB1, HLA-DRA, HLA-DRB1, HLA-DRB5, HLA-G, HMGCS2, HPX, HRG, HSD17B11, HSPG2, HVCN1, ICAM1, ICAM3, IFI16, IFI30, IFIT1, IGFALS, IGSF1, IL16, ILK, INPP5D, IRF9, ISG15, ITGA3, ITGA6, ITGAL, ITGAV, ITGB2, ITGB4, ITIH1, ITIH2, ITIH3, ITIH4, ITPRID2, JCHAIN, KATNAL2, KCTD12, KCTD14, KNG1, KPNA2, KRT15, KYNU, LAD1, LAMA3, LAMA5, LAMB1, LAMB2, LAMB3, LAMC1, LAMC2, LARP4, LBR, LCK, LCLAT1, LCP2, LDHB, LGALS1, LGALS7, LGMN, LIMCH1, LIMD2, LIMS1, LMNA, LOX, LPAR1, LPXN, LRP1, LRP2, LRRC15, LSM1, LSP1, LUM, LXN, LYPLA2, MAN2C1, MANF, MAOB, MAP1B, MAPT, MARCKS, MAT2B, MATN2, MCAM, MCM5, MCM6, ME1, MECP2, MEF2A, MFAP2, MFAP4, MFAP5, MIA2, MIEN1, MLPH, MME, MMP2, MNDA, MOB3A, MRC2, MRPL11, MSH2, MUC1, MUC5B, MUC6, MX1, MXRA5, MYADM, MYH10, MYH11, MYL9, MYLK, MYO18A, MYO1G, MZB1, NAT1, NCBP1, NDRG2, NDUFA2, NDUFB1, NENF, NES, NID1, NID2, NNMT, NOSTRIN, NOVA1, NT5C, NUBPL, NUDT21, NUP54, NUTF2, NXN, OAS2, OAS3, OCIAD2, OGN, OLFM3, OLFM4, OLFML1, OLFML3, OPTN, ORM1, P3H3, PADI2, PALLD, PAM16, PAPSS2, PARP4, PARP9, PCMT1, PCOLCE, PDIA5, PDLIM3, PDLIM4, PDLIM7, PEA15, PES1, PEX11B, PGAM1, PGK1, PGM1, PGM2L1, PGR, PIGR, PIGU, PIP4K2A, PKP2, PLCD1, PLCG2, PLEK, PLEKHA2, PLEKHO2, PLG, PLOD2, PLOD3, PLP2, PLS3, PLTP, PML, PNMT, PNP, PON1, PPA2, PPFIA1, PPM1G, PPOX, PPP1R12A, PPP1R1B, PRELP, PREP, PREX1, PRKACG, PRKAR2B, PRKCB, PRNP, PRODH, PROM1, PRPSAP2, PSIP1, PSMB10, PSMB9, PTK7, PTPN6, PTPRC, PTPRCAP, PTTG1IP, PXN, PYGM, QDPR, RAC2, RAD21, RAP1GDS1, RAPGEFL1, RASAL3, RASSF5, RBX1, RCN3, RETSAT, RFTN1, RGS10, RHBDD2, RIGI, RMND1, RNF213, RSU1, RTN3, S100A1, S100A4, S100P, SAA4, SBDS, SCAMP4, SCD, SCIN, SCOC, SCPEP1, SDC1, SDCBP, SENP2, SERPINA1, SERPINA3, SERPINA4, SERPINA5, SERPINA6, SERPINB5, SERPINB9, SERPINC1, SERPIND1, SERPINE2, SERPINF1, SERPINF2, SERPING1, SERPINH1, SERPINI1, SFRP1, SFXN2, SGCD, SGSH, SH2D1A, SH3BP1, SH3KBP1, SHFL, SHROOM1, SKAP1, SLC1A4, SLC27A2, SLC2A1, SLC35A2, SLC35F6, SLC39A11, SLC67A1, SLPI, SMCHD1, SNCG, SNTB2, SOD2, SOD3, SORBS1, SORBS2, SPINT2, SPTLC2, SQSTM1, SRPX, SRPX2, STARD10, STK10, STK4, STS, STUB1, STX18, SUN2, SUSD2, SYK, SYNM, SYNPO2, TAGLN, TAP1, TAP2, TAPBP, TAT, TBC1D10C, TBC1D4, TCERG1, TERF2, TF, TGFB1I1, TGFBI, THBS1, THBS2, THY1, TIAL1, TIMP3, TINAGL1, TM4SF1, TMEM119, TMEM238, TMEM63A, TNC, TNFAIP8, TNPO3, TNS1, TNXB, TOPORS, TPM1, TPM2, TPM4, TPMT, TPRG1, TRADD, TSKS, TSPAN13, TST, TTC12, TTC39A, TTR, TUBB2A, TUBB6, TWF2, TXNDC12, UBA5, UBE2L6, VARS1, VAT1, VAV1, VCAM1, VCAN, VIM, VTN, VWA1, WARS1, WAS, ZAP70
Column: PMIC-17-na-s004.xlsx-cluster_1-Unnamed_2
Caption: Supplemental table 3. Proteins corresponding to annotated clusters in figure 3  Click here for additional data file

Paper: PMC5347865
